Paper: PMC10832111
Source: Rummagene, which extracts columns of genes from supplementary tables. Genes are given as human symbols even where the study used another organism, and not in the table's order.

Column: 13073_2024_1287_MOESM1_ESM.xlsx-Table_S2-Unnamed_1
Genes (49): CRLF1, FA2H, NRIP2, FHL5, SSTR2, ADAM8, NECTIN4, SOX10, EVPL, KCNMB1, HRH2, MYH11, LRRC15, TMPRSS3, GIMAP6, AVPR1A, CDHR5, HHIP, MYOT, NRXN1, SYTL1, CPZ, HSD17B6, LEMD1, TRPC6, ARHGEF15, GOLT1A, WNT2, FOXD3, CCL14, KIRREL3, HIGD1B, GIMAP8, MYCT1, FCN3, PODNL1, FAM110D, DPEP1, F13A1, DRAXIN, F2RL3, KDF1, OMD, PLP1, S100B, FLT4, COL8A2, GFRA3, ENPEP

Column: 13073_2024_1287_MOESM1_ESM.xlsx-Table_S3-Unnamed_1
Genes (126): SPINK4, MMP28, SSBP3, COL6A2, GJA4, APOLD1, MUC20, CFAP90, MATN2, VIT, GYPC, SFRP5, SCRG1, KLK11, RAC2, AMBP, OR51E1, PIK3R3, TRIM73, MUCL3, NALCN, MKI67, CTHRC1, ELAPOR1, HIGD1B, APBB1IP, TFF2, CCSER1, ANK2, DRC1, CDK1, IL18, FILIP1L, CENPF, SPP1, TFPI2, CFAP126, COX4I2, MXRA8, SMIM3, DUSP10, ABCA8, RUNX2, FMOD, MSMB, HGD, PI16, ANGPTL7, HRH2, SERINC2, AVPR1A, TMEM130, TRPA1, CST2, CAPN6, DES, CDKN3, FAM3D, BTNL8, SNAI2, CALB2, PYGL, WNT7A, COL11A1, ITIH3, CPNE7, COL7A1, TJP2, VTN, SCARA5, COCH, LPL, GLIPR1, SPMIP6, CCNB2, LGI4, ESAM, SBSPON, CFAP73, DCLK1, SEC14L2, NSG1, TRIM15, HP, C6, VGLL1, SFRP1, TRNP1, UBE2C, VIL1, ZBED6, ZBTB41, FABP6, STRA6, GPR4, CFTR, CCNA2, ITGA11, MSLN, REC8, ADA, CENPA, KRT6A, FAM177B, FXYD2, TRIM54, PTTG1, RBP5, SDC1, LCP2, ITIH5, CHST11, FAM81B, KLK8, PAG1, CCN5, TOP2A, TRPV6, DCDC2, CIMAP3, SCG2, SPRR3, COL9A1, TSLP, LRRC15, F2RL2

Column: 13073_2024_1287_MOESM1_ESM.xlsx-Table_S5-Unnamed_1
Genes (51): SPMIP6, KRT6B, FAM3D, TSLP, SFRP5, FGFBP1, SCG2, VIT, TJP2, WNT7A, HP, FAM177B, DCDC2, TRPA1, VGLL1, SCRG1, AMBP, SBSPON, USP24, MSMB, TMEM130, DRC1, FXYD2, HMGA2, SPRR2F, ITIH3, CCSER1, LRRC15, CFAP73, KRT6A, COCH, SFRP1, ANK2, ITLN1, TRIM54, PRR9, COL9A1, MUCL3, CFAP90, FAM81B, ITGA11, KLK8, CFAP126, CIMAP3, ECEL1, ANGPTL7, ITLN2, NALCN, SPRR3, PHGR1, TRPV6
